Paper: PMC8049808
Source: Rummagene, which extracts columns of genes from supplementary tables. Genes are given as human symbols even where the study used another organism, and not in the table's order.

Column: 5535890.f1.docx-0-Gene
Caption: Supplemental Table: primers used in qRT-PCR  Click here for additional data file
Genes (7): IL6, STAT3, MYC, ATF3, GAPDH, FOS, EGR1
